Paper: PMC7726801
Gene lists read by software from the paper's tables and supplementary files (Rummagene). Names were converted to human gene symbols, whatever the organism studied; row order is not kept.

Column: EMBR-21-e49499-s004.docx-0-Myokine
Caption: and Myf6 peaks within 100 kb of the Transcription Start Sites (TSS) of myokines (**Table EV3**)  Table EV3  Click here for additional data file
Genes (98): ANGPTL4, APLN, BDNF, BRINP3, CCL1, CCL11, CCL15, CCL17, CCL18, CCL2, CCL21, CCL23, CCL24, CCL26, CCN1, CCN2, CFD, CHI3L1, CNTF, CTSB, CTSH, CX3CL1, CXCL10, CXCL13, CXCL6, CXCL8, CXCL9, DCN, DLL1, DPP4, EGF, EPO, ERFE, FGF2, FGF21, FGF4, FGF6, FGF7, FGF9, FNDC5, FSTL1, FURIN, GDF11, GDNF, GSN, HBEGF, IFNG, IFNL1, IFNL2, IGF1, IGF2, IGFBP3, IL10, IL13, IL15, IL16, IL17A, IL1A, IL1RN, IL22, IL31, IL33, IL5, IL6, IL7, INHBA, LIF, LTA, LTF, METRNL, MMP10, MMP2, MMP7, MMP8, MSTN, NAMPT, NRG1, NTF3, NTF4, OSM, OSTN, PDGFA, PDGFB, SERPINE1, SERPINF1, SPARC, SPP1, TGFB1, THBS1, TNF, TNFRSF10B, TNFRSF11B, TNFRSF14, TNFRSF8, TPO, TSHB, VEGFA, VEGFC
